Paper: PMC11791799
Gene lists read by software from the paper's tables and supplementary files (Rummagene). Names were converted to human gene symbols, whatever the organism studied; row order is not kept.

Column: fmicb-15-1514235.nxml-Table_1-Isolate
Genes (7): PMP2, PNMA1, PNMA2, PNMA3, SP1, SP2, STAG3
